Source: Rummagene, which extracts columns of genes from supplementary tables. Genes are given as human symbols even where the study used another organism, and not in the table's order.

Genes (16): CD82 JADE2 RNF130 CACNA2D3 SAXO6 PCSK5 TRAPPC9 CSMD1 TENM2 FAM171A1 SYTL3 BICC1 PTPRD NEBL ADAMTS2 CLNK
Column: PHY2-10-e15459.nxml--Gene
Caption: (Figure 3), suggesting that there were no genome‐wide significant SNPs (p < 5 × **1**)  SNPs associated with ‘Hepatonia’ (HEP) and ‘Pulmotonia’ (PUL) constitutions at p < 1E‐03CD82PTPRDCACNA2D3ADAMTS2FAM171A1MDM1LSAMP‐TUSC7RNF130LDB2‐LOC101929123TUSC7MIR3169‐PCDH20TUSC7‐MIR4447CLNKCSMD1KRAS‐LMNTD1LINC01162TENM2JADE2BICC1SYTL3TRAPPC9REST‐NOA1EPHB1‐PPP2R3ALOC105378127RNU1‐44P‐POU4F2PCSK5LINC01309‐DAOA‐AS1C10orf113

Paper: PMC9446411
